Paper: PMC12799947 (part 1 of 2)
Gene lists read by software from the paper's tables and supplementary files (Rummagene). Names were converted to human gene symbols, whatever the organism studied; row order is not kept.

Column: mmc2.xlsx-Table_S3-TF-target
Genes (789): HBP1 XRCC6 WDR5 TFAP2A STAT6 SALL3 LHX2 TTF2 MEF2D MAML1 SP3 GTF2I TP53 FOXO1 JUND CNOT8 RFX3 ETV3 TRRAP ID3 ESR2 NFKB2 ZBTB16 DRAP1 CTNNBIP1 APEX1 ONECUT2 HIPK2 STAT1 SOX9 NR5A2 AR NELFCD SIN3A SATB2 HINFP GATA2 HDAC9 TSC22D1 TF BRCA1 CDC5L GZF1 ONECUT1 DEDD CEBPB MBD2 MCM2 NCOA1 THRA ARNT FOXJ1 IRF9 NR1D1 HDAC11 SMAD1 NFKB1 ATRX PRDM1 ABL1 HAND2 MSC KLF14 TNFAIP3 MBD1 HOXA10 ESRRG FIGLA HDAC10 POLR1A HHEX HDAC1 TAF1 ATF3 ZNF76 TFDP1 FOXN4 HMGN1 TCFL5 ELK3 CRX DDB1 ZHX2 ARID1B OLIG2 LIMD1 YEATS4 TFAP2B YBX1 MEF2A WWP1 NCOR2 SIRT2 HOXD3 LMX1B NR0B2 HNF4A MLX MYOG LDB1 SFPQ POU3F1 HAX1 DNMT3L PIAS4 ATF6 E4F1 SNIP1 PAX1 POLR1H VHL MAFF ILF2 SOX5 TRERF1 ZNF300 LMO2 PPARD ELF3 ARX GABPA RUNX2 NCOA3 RELA RB1CC1 HOXC6 FOXO4 BMAL1 XBP1 NEUROD1 RBL2 E2F6 ASCL1 TRIB3 GABPB2 PHOX2B FOXC1 HLTF BIN1 HES1 EGR3 TIAL1 NRF1 MYF6 EP300 SNAI2 ATF4 EIF2AK2 FOXN1 HDAC4 FOSL1 KDM4B ZFP36 NPAS3 NR1I2 CHD4 TAF4 MEIS1 GATA3 ERF FOXE1 POU1F1 HOXA7 GFI1B NFYC PA2G4 SIX1 SCD5 STAT2 TRIM28 BCL3 HMGA2 EPAS1 POU5F1 SIM2 HCFC1 POU2F2 RB1 ZNF423 MXD4 RFX1 KMT2C SUZ12 MZF1 MYCN NFIA CTBP1 DDX5 PIR KDM2A EED ARID1A DDIT3 HDAC7 SKI SP100 MAFA EHMT2 BARD1 ING1 PAX2 MAX FOXA1 REL OTX2 EGF CDX1 GATA5 CREBBP ZBTB2 PURA TRIM22 ELK1 RXRA KLF11 CREB3L4 MED15 RELB PREB ATF1 HOXC11 ETV7 PHF8 MEF2C NFATC1 TFEB SRCAP ETS2 FUBP1 PAX6 UHRF1 TRIP6 GSC SOX11 ECD RBMX COP1 HOXB7 RORC HOXB4 SP7 E2F1 SMAD7 KLF15 MYC THRB TAL1 TEF DEK APBB1 POU3F2 FOXG1 PER2 EGR2 RARG KLF16 NR4A3 TEAD1 IRF3 IRF4 HMG20B ILF3 SP2 ZNF350 ETV4 ESRRA SF1 HOXA11 RUNX3 HOXC13 LMO3 ZNF383 RREB1 PARP1 IKZF1 NCOA2 TLE3 NR1H4 NKX2-3 CBX8 SETBP1 ZNF382 NR4A2 IRF2 MLLT10 HOXC9 TCF4 MYBBP1A ZNF160 TBR1 HIF1A DEAF1 E2F5 MYBL2 ESR1 TEAD4 SPDEF NKX2-2 PRDM2 CNBP SCAND1 REST SOX6 POU2F3 KLF12 TBPL1 DACH1 NR2F6 PITX1 APC SMAD3 TBX20 KLF10 NFKBIB MYOCD HOPX NR4A1 CUX1 KAT6A CTCF CRABP2 KLF9 GATA4 NFATC3 GLI3 GLI2 HOXC10 BTG2 MYOD1 HOXA1 UBTF ZFP36L1 TFPT HTATIP2 ID4 IRF5 ZNF239 ZEB1 MEIS2 TWIST2 FOXM1 HDGF PTF1A CEBPE HNF1B FHL2 FOXL2 NFIB TCF7L2 HOXA5 JUNB DLX4 RUNX1T1 SHOX2 ENO1 SSB EWSR1 CREB3 TRIM16 CEBPG HES6 PLAGL1 HDAC3 EGR1 AATF ZNF410 KDM4C NFE2L2 MXD1 ZFHX3 KLF2 ZNF24 NFIC KCNIP3 SNW1 EAPP EBF3 FOXL1 KHSRP RUNX1 CREG1 FOXK2 RFX2 MTA3 HEYL ID1 MAFB ATOH1 OTX1 PHB2 SLC2A4RG HSF1 CHD8 MAL ETV6 PHOX2A USF1 NFAT5 TBX2 UPF1 PROX1 BATF UBP1 CBFA2T3 FOXI1 NFRKB NFYA E2F8 HOXC8 NR3C1 CEBPZ MED1 MTA1 NKX3-1 BHLHE41 PRDM14 ZBTB14 LCOR RARA POU2F1 SERTAD1 KLF7 DBP FUBP3 KLF3 ZBTB7A NR5A1 RFX5 MCM5 TRAF6 PTTG1 GTF2B HDAC5 HNF4G ATF7 IFI16 MDM2 SLA2 RBBP7 ATF2 ATM NPM1 NFATC2 BTAF1 FOXP2 TCF7 MYBL1 ELF2 SIRT3 ZBTB17 NR0B1 PAWR PAX3 ZNF267 NONO HLX IKBKB TCF19 HOXB13 HLF GATA6 ZIC3 PPARGC1A POU4F1 NAB2 TBX21 NPAS2 CTCFL DR1 BRD7 FOXA2 KAT5 FLI1 NFKBIZ SEC14L2 ELK4 ASH1L ZIC1 KLF8 FOXA3 ZNF217 XPC RBL1 ZNF224 ERG CITED2 STAT4 FOXP3 VEZF1 TBP HR ZNF444 ASXL1 BCL6 DMAP1 HOXB1 HNF1A SPIB CREM BACH1 MAFK SREBF2 ZIC2 TBX3 SND1 ETV5 CREB3L1 TCF12 SPEN TGIF1 BRIP1 NF1 PER1 NKX2-5 LMO4 SOX4 VDR SRF NANOG EVX1 EN1 ELL HEY2 HNRNPD CEBPA UPF2 HOXA9 FOXD3 JUN TBX5 TFAP4 CRTC1 MSX1 NR2E3 JARID2 ESRRB STAT5B SUGP1 SIRT1 LYL1 FOXO3 LEF1 NRL DUX4 EHF FOSL2 BRCA2 NKX2-1 POU2AF1 SOX2 NR2F1 DAXX E2F2 CDCA7L BMAL2 NR1I3 SMAD4 ZNF175 MECP2 E2F7 YY1 SPIC WWTR1 HEXIM1 TRPS1 RORA PLAGL2 ATF5 CNOT7 HIVEP2 TFCP2L1 GTF3A MAZ ISL1 CREB5 MLXIPL EZH2 RUVBL1 ZMYND11 SP4 SUPT3H MSX2 FOXC2 KLF5 PCBD1 ID2 NCOA6 NCOA4 GLIS3 GLI1 HOXD9 SHOX FOXQ1 E2F3 PML L3MBTL1 HEY1 RFXANK KLF4 ANKRD1 PKNOX1 BARX2 BTF3 STAT3 TOP2B NCOR1 RNF14 TRIM25 FOXF1 SALL4 MTA2 CEBPD NFIL3 USF2 FOXP1 TSC22D3 ZNF202 SMURF2 CREB1 IRF1 KLF6 XRCC5 EOMES NR1H2 PPARG PHF10 GCM1 NHLH2 DLX3 ETS1 PDCD11 SKIL FUS GBX2 IRF8 NR3C2 SMAD2 AIP MAF ZBTB5 SMARCB1 HOXD13 NFE2 GFI1 PAX8 TSG101 MDM4 HDAC2 NEUROG3 POU3F4 COPS5 HOXA4 DENND4A HIC1 NFIX ELF4 GCM2 PTMA PIAS2 SREBF1 PBX1 ZNF143 PBX2 TFCP2 ZNF335 STAT5A CDX2 GTF2A1 MAFG ETV1 TBL1X FOSB WT1 ZNF148 TLX1 AIRE UTF1 PGR HMGA1 MTF1 EAF1 PITX2 SNAI1 SP1 CIITA NOTCH3 ELF1 HOXD1 SATB1 DNMT1 NR2C2 NUPR1 ERCC2 ING2 SPI1 GABPB1 HSF4 MRTFA SOX10 GTF2F1 MEN1 DDB2 AHR GATA1 TFDP3 RARB NR1H3 PAX4 MXI1 HSF2 RFXAP NSD2 PCGF2 JDP2 DLX5 NFE2L1 GRHL1 MEF2B TAF5 LHX4 LHX3 KLF1 SMARCA1 FOS RBPJ SSX2 BDP1 NFYB PAX5 LRRFIP1 TOB1 BMI1 CLOCK NRIP1 HMGB2 SMARCA4 TBC1D22A BPTF MLLT3 NAB1 URI1 FOXH1 BACH2 RAD51 PITX3 TP63 POU4F2 CBX7 SMG6 EBF1 FOXF2 PIAS3 TLE5 SOX17 MED23 IRF6 ING4 TP73 E2F4 ZEB2 KHDRBS1 HIF3A TWIST1 TP53BP1 MITF CTNNB1 TFAP2C NFKBIA LIN28A NELFB PLAG1 HIRA DNMT3A SRSF1 SRY KAT2B PIAS1 ARID3A NR2F2 PDX1 KLF13 BCL11A PPARA TCF3 BRPF1 IRF7 MYB CBFB HNRNPR

Column: mmc2.xlsx-Table_S3-Unnamed_1
Genes (2474): NFKB1 JAK1 ATP1B1 MIF F8 PSEN1 RRM2 CYP3A4 TNFRSF10B CCL13 PANK2 MIA PLAT DMRT1 CD8B STAT5B CTPS1 CXXC5 IL5 CDC42 TRA CA2 OPRM1 RAD9A CBS SURF1 ABCC6 KRT4 IFITM5 CTSS JUP ABCC4 CAPN10 SRC EGLN1 CSTA GYPB ALPI DLX5 HAMP ANKRD1 MNDA HLA-DPA1 IFI16 EDNRB INSM1 STIP1 PENK RPLP0 RUNX3 SLC1A4 FABP7 RARRES1 SF1 LGALS4 TLX1 SAT1 SP1 FGF4 PSMB5 CDK11B CR1 THRSP ABCG5 TFF1 HLA-DQA1 RECQL4 CDC25B MAD2L1 HOPX AHRR HLA-F IL1A SOCS7 MMP1 CYP2E1 F2R PRDX5 ITGAD VEGFD LHCGR TNFSF11 YWHAQ NOL7 KCNQ2 LRRN3 SPHK1 EGF H4C14 YES1 HDAC8 MLYCD TPT1 IFNA2 PTGIR AHR PIP PNRC1 CDH13 PROC KPNA1 CD3G TNFRSF11A MEIS1 GP1BA ABCC1 NFKB2 APC CA9 ALOX5AP HMGA2 PDGFC RAB4B SNF8 ME1 UGT1A4 CXCR1 ELL AXL MVP LTBP1 ICAM3 AFP CIAO1 TNNI3 SAP30 GPX1 VWF IFNA1 RASSF1 MGAT5 KISS1R AICDA DIRAS3 IL1R1 LRP1 FGF1 ARF1 ACSL1 DBI CXCL2 PADI3 SLC8A3 PMEL HMGCR ID3 UGDH IFNGR1 MMACHC S1PR1 SIDT1 PTGDS TIMP3 ELANE CYP2C8 ADAMTS1 WT1 MMRN1 TAP1 NEIL1 ADH6 PPARG DACT2 NPC1L1 CYP2C9 SLC25A27 HSPB1 DNAAF4 IL17C CCL3 ALPL NUCB1 P4HA1 LOXL4 PTPRO RND3 HLA-E CD8A IL18 LTBP4 FOXE1 TLR7 PARG MYOG CD80 LXN CHUK SF3B1 PSG3 NR2F6 TRPC1 CD82 CCL26 THBD ARNT2 MAD1L1 NCF1 NRF1 KIR3DL1 BARD1 REPS2 MMP28 XIAP BACE2 FGFR4 CTNNBIP1 HAX1 HOXA10 MMP10 TOMM70 FGF16 ING1 HLA-DMB CHRNA5 BRCA1 WBP1 TF FXYD2 APOA5 NKX6-1 KRT10 GLS PELP1 CD38 SLBP PGR FAS GKN2 TK1 KCNQ3 MYCBP ALDOA HSD17B1 TAT SESN3 BTG1 LPIN1 PIGR PLTP POU2F2 ST3GAL5 FOS SFTPA1 PDK2 TOPBP1 CX3CL1 SULT2A1 CXCL10 USP7 CISH TFDP1 GREB1 ACO1 CREM SMO TNFAIP6 PFDN4 IL12A FRMD5 F3 RRM1 ESRRA DAP3 JUND MPL DES CD22 IL17RB E2F6 GADD45A DUSP10 CPEB1 XPC ECT2 SPIB MAP4 CCR5 CABLES1 F12 PER1 CYP11B1 TCF7 AKR1C2 MATN1 SYN2 COL11A2 PPIG GHR NQO1 MYBL1 MTDH FGA PLB1 EOMES NODAL UBE2C MT1G PAX6 DRAM1 GATA3 GJA1 CLDN2 PTGFR SERPINF1 ATF3 RRM2B GJD2 MYH10 PRSS8 BCL2L1 L1TD1 SMUG1 MTHFR KCNJ11 CSN2 SCD HOXA9 EPO HLA-DOA PROS1 HLA-C NAT1 GRIN1 EGR2 AKT2 TNIP3 GP1BB CTSD FOXA1 FUT4 NPHS2 ALOX15 F7 MKI67 FHL2 PBK HSPA4 ACTG2 DHX9 TYRP1 ADGRE5 SLC22A10 ABCG1 PGF NR1I3 TBX18 CDKN2A MITF POLH ATP2A3 FOXD1 APAF1 PHB1 CTSK NCOR1 ULBP1 REST ERP44 IL23A WWC1 GTF2B MTF2 ERBB2 MELTF THBS1 MUC4 VCAN PLIN1 SH3BP2 KLF10 TFAP4 G0S2 CRYGC NR1H3 TEK NCF2 CDKN1A S100A6 DDB2 CFLAR ZAP70 ADRA2B PFKFB3 IL6R SNAI3 FHL5 SLC19A3 CA12 HEMGN LMO1 ABCB4 DR1 CYP2J2 HOXC6 DRG2 HSP90AA1 PNOC CYP2F1 HOXC8 SCT IL6 CDAN1 NOS1 EP300 DDR2 HSPA1B PAK1 GJC2 GABRB3 SMAD4 YY1 RAD51 OXT JUN UCP2 BCAS3 PRAM1 UGT1A1 PRG3 NDUFV1 MT1F GPX4 FADD AKR1C3 IMPDH2 BHMT HDAC1 GZMB ORMDL3 FBP1 ZNF202 NES HLA-G IRS2 RAC1 FGL1 ROR1 GBA1 TG MAPK3 ARL6IP5 CHRNA1 FOXC2 MTTP SLIT2 ARF6 E2F1 FOXC1 SPRR1B DROSHA CCND3 ITGB3BP NQO2 GRPR EIF2AK1 CD79A GTF3C1 SLC19A1 FMN2 PSMD3 FOLR1 OTC SLC13A4 U2AF2 PRF1 KLF17 SH2D1A SCAI BCL6 PEA15 SLC9A3 RAB3A PEBP1 DCC TGFB1 CENPH PLAC1 IRF4 ZNF217 IDE MEP1A XPO1 F9 B2M HEY2 NLK SLC2A1 CD58 APOBR COL4A4 CSNK2A1 PRKN PKLR ABCC2 IL1RN PIAS3 FOXO4 PTHLH BAG1 SCARF1 POLR3D ELN MYCN BLK NPSR1 INSL3 SET MCM7 WFS1 SERPINA3 MAT2B LBP HNRNPA1 MECP2 ASS1 ADIPOR2 KCTD11 DDC STAT1 GSTP1 ACP5 IL27 ACTC1 LEFTY1 APH1A SAA2 IRF3 IHH IFNL3 GDAP1 GUCA2B KLK3 POU2AF1 HBD SLC15A1 PAPSS2 FSHR ACKR1 APOE NTF3 CCL19 TUBB3 NFKBIB PCSK6 HPGD MMP11 PDX1 FLT4 KLK2 DKK1 RHOB RFC3 GM2A AKT1 THBS2 CFB CD1D NOX1 MCTS1 FABP1 SIRT1 TP73 ANPEP UBA7 MAP3K5 ATG5 TLR3 RNF111 COX7C DCDC2 SYTL4 KLF4 RASGEF1B HDAC9 BAD MID1 DEFA5 ITGB3 COL10A1 HPSE2 SLC9A2 IL12B CYLD TAGLN CASP8 EVPL EPCAM COL2A1 LCT GRIN2B PPM1D FST CHGB CTLA4 CDK2 CSF1R C4A PSEN2 IFITM3 CD68 EAF2 IKBKE PHLDA1 PRDX3 TGM4 CDKL5 LATS2 POLB CDKN2C ESCO2 LOX PTMA HPGDS IFNA13 NDC80 ZNF300 SCD5 ALDH1A2 PF4 NAMPT ALAS2 PSG5 TNF SLC34A2 KCNMA1 NELFCD WRN KIN CPT1B LAPTM4B MYH11 INS CYP27A1 ADAMTS5 P2RY10 DEK TLX2 SOX18 VMP1 HOXB7 MST1 CASP2 NPY HNRNPA2B1 NTRK3 ERVW-1 HP SLC16A1 TLR10 GRK2 DNMT1 VEGFC PRKCB PON1 DCK HFE MAOA TH RUNX1T1 JUNB CSF2 TGFBR3 WNT7B PGA5 MET CD2AP LEF1 PIK3R3 TP63 EPB41L3 LDLR CAMP DICER1 RB1 MUC2 TTK HK2 SOX1 USF2 HDAC4 FBLN1 HRH1 SLC39A8 CLEC4C TDG ALDH1A3 NKX3-1 CDK20 SDHB ABCG2 PSMB9 ADAM12 CRABP2 FHIT GPNMB GSC RS1 RP1 GCSAM SFTPB PLD1 NEDD4 DNMT3B PLAA DNAJC3 CDH5 PSMB10 OCA2 SLC39A1 NPAT PSG1 PEG10 ARHGEF1 IFNLR1 BID LRBA KRT7 PIM1 TRPV6 PERP DEFB4A SMPD1 PC ETS2 APLF PAX5 TMPO KCNN4 CASP7 SALL2 ISG20 HLA-DRB3 CNMD CSF1 SLC6A3 SMARCB1 IL2RG TNC MAPK14 GH2 CUX1 HOXB4 ATF2 SCN9A COX6A1 RNASE2 SMYD1 ZEB1 ZNF175 PDIA6 TGFB2 NR4A3 SIGMAR1 MS4A2 GATA5 CRMP1 ERBB3 ITGB2 ACADL IVL CDH17 IRF9 IL3 ADH5 ZNF148 LIPE BSG KIF2C POU3F2 BLM RBL2 TNFSF13B CHGA HBB CRH SSPN SOX9 CXCR3 FMO3 JAK2 LILRB2 HCK NR4A1 IL21 CRTC1 AGGF1 ZNF268 CKS2 MC2R PDCD4 MCM4 POLD1 RNF8 PIK3CA CD14 TFRC CYP19A1 SLC5A8 DMD FTH1 SYN1 JAG1 CCL5 PBXIP1 SLC13A3 ABCG8 SLC6A4 PMAIP1 EBI3 ITGAV GCLC CRIPTO IL2RA IER3 CHI3L1 H4C13 KRT18 ITGA5 CSRP1 BCL3 SMARCA1 IFNL1 NOTCH4 GRHL2 MAFA FOXA2 HCN4 TPMT RUNX1 NRXN1 RBBP8 STAT3 CYP4F12 NOTUM NR0B1 DHRS2 MMP14 HSPA8 METAP2 ATF4 LTC4S PNRC2 LHB XPA BPI FAF1 LMTK2 GALNT3 FURIN TCN2 MAPKAPK3 C1QBP MYL7 DACT3 SLC22A8 ADGRB1 BST2 APLNR C4BPB CKM F13A1 LGALS3 MPG BNIP3 CSF2RA ERBB4 SETDB1 POLE2 GCGR SLC20A1 ABCG4 FOXP3 CYP46A1 HDAC2 FAM162A MAP3K1 CDK1 TRH CCL2 UBB KLF9 OAT CRLF1 CLK3 EPHB2 TGFA ABCB11 ECE1 CSH1 HOXB1 PFKFB4 FAAH CYP1A2 MLH1 GUSB HLA-DRA IGF1R NDRG2 UHRF1 FLT1 SRR PIN1 MTF1 FGF21 MSL1 MSMB BCL2A1 LGALS3BP SNAI2 ABCC3 ARG1 DLL4 RGN MUC5AC PCK2 OAS1 WIF1 CIC KRT14 STAT6 CRHR1 NELL2 EPAS1 ACR MADCAM1 NME3 HIP1 IGF2R HLA-DQB1 CRX HLA-B ETS1 H2AX CRISP3 FCER1A TRB RNF7 RASGRP1 HNF4A MUC1 HOMER3 PIP5K1C GLI2 LGALS1 DAB2 UGCG COL4A1 TP53 NR1D1 DCBLD2 SNAP25 NCOA2 TNFRSF9 MXD1 FGF9 APOM UGT1A7 CDC25C RARB SCARB1 GCK FGF19 SMAD1 VCAM1 HDAC7 SERPINB2 FMR1 PRRX1 TM4SF1 FGG IGFBP5 BMP7 NOD2 CYP8B1 PROM1 TOP3A BBC3 MT-CO1 ACLY PDK1 EPB41L4B CDKN1B XAF1 TPH1 CETP SETD2 PFKP CYP17A1 ERVFRD-1 IL15 PPARA CENPW ICAM1 CD4 DHFR BATF3 NSFL1C COL7A1 RELN FN1 CDH2 SLC26A3 IGF2BP1 ANGPTL4 PTPN1 BGLAP PGK1 BACH1 HOXA4 NANOG PECAM1 ZNF750 RAD51AP1 ZHX2 CCN2 SLC22A9 CEACAM1 TAP2 TRIM28 PPOX IFIT3 AREG TSHB DNASE2 RARA BAMBI DPYSL2 MMP17 CYP7A1 IL2 GATA2 UBE2I ZFP42 AKAP12 MGP OLFM4 ANXA8 TDO2 DLG1 CYP7B1 SPRY1 PRODH SRSF1 TAF7 RUNX2 TNFRSF10A MMP12 GUCY2C KLK1 ITGAX LTBR HIP1R CD40LG MAP3K14 SHBG GTF2I HMGA1 ABCB1 CYP1B1 NUPR1 TAC3 HNF1A SEMA6A VLDLR PTP4A1 PDGFB ANTXR1 UXT NMU SLC22A2 CD151 MFN2 CCL7 SGPL1 CHRNB4 EMX2 HSD17B11 SCTR SRPX GRIP1 NRP1 BRD3 TNFRSF13C CIP2A E2F7 BIRC2 NR2E3 UGT2B15 CALD1 VIM NFATC1 MAML1 CYC1 DDIT3 CAD AGR2 ADAM17 TXN2 CHD4 CLCNKA TWIST1 INSR SOST NPHS1 LIF GCG UGT1A8 WNT2 GSS GINS3 UGT1A9 BECN1 RIPK2 CD19 PDE7A BLTP3A ETV3 HOXA2 ING5 PSIP1 CITED2 TNFRSF11B ELF1 CCNE1 MMP9 PDE6B HRAS GAST IPO13 TOMM34 PBX1 SAMD4A ALDOB FASN ATP5F1A MED1 MT1E KPNA2 TBX4 SDC4 EGR3 ACAN TCERG1 ERCC4 CBFB BGN VCP VHL POMGNT1 SLC2A4 NR3C1 APOA1 IGH RETNLB ATXN2 GNRH1 LRIG2 IL1R2 CFTR PARP1 EGFR NTRK1 CASP3 UBE2S S100A4 FGL2 GLI1 EBNA1BP2 ARNT FDFT1 EPHA3 TERF1 TDRD1 RHO ASPM HSP90AB1 ESR1 ERO1A HOXB8 IPO7 SERBP1 NFKBIZ SLC31A1 MACC1 ASF1B TBX5 BRD7 LIPC TLR2 NPAS2 VSX2 IL10 CEBPA TBXT SULT1E1 SERPINB1 NAB2 GMPS HINFP SIX3 TMEM158 CTCF ADIPOQ TRIB3 PDGFRA UBC GYPA VGF CYP2B6 ATP6V0E1 HLA-DOB EFNB3 FKBP4 ATP2A2 NDUFV2 FCGR3B AURKA PKP3 TNFRSF1B PPBP MAPK1 TNFRSF21 SPP1 IRF8 SOD1 HYOU1 SLPI S100A10 UMOD BRCA2 PDK4 ADAM10 SUMO2 PLAUR FOXO1 WFDC2 EGLN2 SOX2 ALKBH2 GAPDH PSG7 POLK FABP2 CD163 SLC7A1 PSMD6 FBN1 MME HTR1A DNASE2B DEFA1 PTN ASXL1 KLK10 TRPM1 CEP55 CDCA7 ATP6V0A2 CR2 SLC5A5 VEGFB CYFIP2 ASNS PCYT2 GH1 SART3 FOSB PRMT1 KHSRP MGMT CFH SPRR1A CEBPB NT5E CCR4 TMEM71 ITGA9 ESR2 CYP11B2 PCLAF SMN1 COL1A1 MBD2 AMHR2 CRYAB MPO AGER PCNA DYRK1A APOC3 STAT5A PTGER4 NOTCH1 MAP1A PELO KRT20 FABP5 MDC1 CAPNS1 DKK4 HLX HLA-DRB1 SPINK4 IL2RB CCNB2 SLC6A6 IGF2 MCM10 LAMC2 IAPP RETN EDEM2 HIF1A TFPI2 TLR4 LAMA3 YBX1 PTGER2 SLCO1B3 MAOB PPL HLA-DPB1 GTF3C2 CD6 TFF2 CCL21 DDX18 ETV2 UPP1 SIGIRR SPAST NOD1 PTGS2 CCL11 SLC3A2 HSD3B2 MUC6 FGF8 TALDO1 AQP3 PTPRG LY96 FZD1 ENO1 MUC17 ALOX5 FLG MSR1 CCR6 CRP SYK BST1 CYP27B1 ASAH1 VEGFA PLA2G2A AGT TIAL1 SFTPC CD74 GABPA HMGB1 CDA ADORA2A POU2F1 BAX SALL4 MAP2K4 WNT2B HPSE UGT2B17 CXADR ANGPT2 PMEPA1 MUC3A RASGRP3 PTPRZ1 PTPA SEMG1 CHEK1 ACAT2 SHC1 MCAM LAMTOR5 UGT1A10 ST3GAL1 ALB PRKCE MSH2 ASAP2 SPARC CORO1C KLRK1 SIRT6 NR5A1 NME1 COL4A2 MNAT1 REG4 MAP1LC3A S100A2 XBP1 E2F3 SLC4A2 POU4F1 BAG2 ST3GAL3 CCR3 SLC26A4 HPR MYEF2 BTRC BCL2 UPF1 PLXNA1 SLC1A3 ASPH TLR9 NEFL PAX4 ATM PRDM1 DEFA6 CLCN5 MC1R HESX1 CDKN1C DST FUS GDF15 LAMA1 ITGA2 LNPEP SYP ILK F10 CDC25A SMARCD3 PRAME CCK HLA-DMA SPRR2A MCL1 GSTA1 SATB1 WNT11 ZEB2 USP26 CYP11A1 FGB PGLYRP2 TMPRSS2 MECOM CLDN7 STK39 FOLH1 CDKN2B MYL9 FCGRT IRF1 HES6 GSK3B KIT NMNAT2 MCM5 RGS10 HGF NR0B2 SOCS1 CTSB PLK1 RXRA CHEK2 GIPR XRCC1 ADAM23 CDK6 PTGS1 SMAD3 LMO4 KRT15 CDC42BPG SERPINB5 CCAR2 STARD3 TAPBP ENPP2 STAR KRT5 FUT2 IBSP CDX2 PTTG1IP POLD2 BEST1 LPL HBG1 BEX2 ACTN4 STAT4 BUB1B GNLY FGF2 PPP2R2D CDC34 SCNN1A WWOX PKM ERN1 PPARGC1A SNAP91 GC ATF7 GJB1 GBP1 GATA1 EIF3M CRISP1 DCN TRIB2 ETV4 TYMP FASLG CALB1 ACRV1 MS4A1 NPPA EZH2 IL17A CSH2 ABCB8 KLF5 TCF4 DBH CCL20 FES DDB1 MAPK8 ST6GAL1 SMAD7 SHOX CAV1 NOX4 EMSY FLT3 HLA-DQB2 HTT PLK3 NEDD4L SRY ADRB3 ESRRG BIRC7 CYP3A7 FGF10 SLC2A3 MLANA TGFB3 ATAD2 ERAP1 LSS HIPK2 AIRE ZNF205 CD34 HBP1 CGB3 HBA2 ELF4 PRL HERC2 TNFAIP3 NRIP1 KLF12 RAP1A ATF5 CASP1 ID1 TGIF2 SHH STIM1 SREBF2 DOK1 SFTPD TERT RIGI FANCA IL11 TYMS CASP9 BTG2 CACNA1H RACGAP1 CD86 PAX3 S100P HIC1 LRP8 ABCA3 PRM1 COL4A3 DNAJC12 GFER ERP29 NR2C2 CDC73 NOX5 NLRP2 G6PD MBP SOX3 TPH2 IRF2 DMC1 SLC10A2 NKX2-1 MSX1 MYC ACTA2 FLI1 AKR1C4 TIMP2 CRY1 CRYGA KCNH2 DDIT4 GDF5 HSF1 CNP ACACA GSPT1 HRK SMARCA4 IFNB1 FBXO32 KLF1 ASCL1 PML RRAS2 BAALC CNTNAP2 GAD1 SESN1 SFRP5 KRT12 SRPX2 TNFSF14 PTPN6 NCBP1 CYSLTR1 SIRT2 KDM5C CES1 TRAF6 DSG4 ACE PSMC5 TSG101 ITGAL DACH1 PDE6A AK4 FAT1 ETNK2 NGFR ACVRL1 PLG SLC19A2 DDX21 ISYNA1 TGFBR1 SLC46A1 PDHX TOP1MT GSC2 ZFP36 HTRA2 AGTR1 HAS2 CDK5R1 SI POU4F2 CXCL8 MSH6 CLOCK CDO1 GML CAPN6 RPA2 CDH6 FDPS CYP24A1 GTF2F1 NGF IGF2BP2 LEP CYBB ERCC5 ENG DEFA3 PRDM2 CREB1 CD28 TGFBI STARD4 CGB5 MEOX2 SLC5A1 PRSS50 PDGFA HECA IFNL2 ALOX15B BCAR1 SCARB2 NOLC1 ELMO3 RDX BMP2 IFNG POU5F1 DLK1 CLU KRT19 ADRB2 ECM1 CTSL SRD5A3 ZNF350 IRF5 PCSK9 SRF SPRR3 ERG ACAT1 CCNG2 ELF3 NR2F1 LGALS9 MSC RELA FPGS NOS3 LPAR2 ITGB4 LDHC CCNA1 IL13 PRNP KRT16 FGFBP1 CCNB1 LIN54 SLC22A3 TBP NR1I2 HLTF TYK2 OPTN OLR1 MACROD1 KRT17 HSPA5 EDA TBXA2R SELL LGR5 NDRG1 SIM2 NRCAM DEFB1 NAIP ST3GAL4 TP53I3 PTTG1 TXNRD1 ZNF652 CD33 COPS5 RARG TOP1 NR1H4 GK IGFBP4 CCND2 ATP2C1 RLN1 KCNN2 HLA-DRB4 WNT3A PMP22 IRF7 CIITA ELAVL1 LCK HSPD1 MCM6 OGN BCAS2 APOD SIX5 PRTN3 STS ING4 BACE1 DMPK TOP2A LHX6 ELK4 MSLN CYP2A6 ASCL2 WASF3 PDCD5 CCL22 GSTM1 SLC10A1 BTG3 LDHA IRAG1 IL12RB2 BDNF MICA UCP1 MEF2A TFAM ITGAM COP1 G6PC1 GRM2 FOSL1 TAF1A FXR2 BMI1 REEP5 EGR1 A2M NLRC4 PPP2CA MEAF6 PLK4 DNM3 EYA3 CD99 LRP5 STMN2 CD247 SPN IL22 IL7 HBE1 RPRM NCAM1 FOXP2 LTA PTK6 KRAS PAX2 SLC39A3 INO80 ISL1 BHLHE22 DAPK1 PSMD11 KLF6 VAMP2 HSD17B2 CTSG CARD8 FOXL1 TAC1 NFE2 HSPA1A ID2 GGPS1 GATA4 FGF7 MMP3 OCLN HEPH MMP2 CDH3 WASF2 ITGA6 CCL17 MIP ADRA1A TJP1 MAP2 PRKCQ CHAT C3 MFSD2A DEFB103A EZR CARM1 OSM PDGFRB MEF2C VIP SELP HEY1 H2BC21 ODC1 PDHA1 TFF3 FUT3 FGFR3 MICB PLOD1 HBZ SOX10 TBX21 HOXD9 BHLHE41 FSTL3 STMN1 SLC3A1 SOX4 RSPO2 EGLN3 ALDH1A1 CCNT1 SQSTM1 INPP5J HSD3B1 TCEAL1 MDM2 CXCL5 BRS3 WNT4 KMT2A CREB3 DOCK1 NOS2 HLA-A TLE1 DRD2 DHCR24 SLC22A6 RLN2 ALOX12 ATG7 BRD2 AMACR ADM B4GALT5 TXNIP IGK CHRNE RRP1B DLG4 HBEGF DNASE1 CHST4 ACTA1 KIR2DL3 BABAM2 BCL2L13 NFAT5 GRHL1 MCM2 CEACAM5 NCOR2 IDO2 IGFBP3 IGFBP1 RTN3 SNCB NBN TSLP GAS2 MDM4 TERF2 PRC1 PLSCR1 APOA4 S100A7 HMGXB4 FGFR1 IDO1 E2F4 TRIM22 SGK1 MT2A CDH1 TBXAS1 RECK SUMO1 PURA CERS2 KAT5 CYP2C19 CD24 CCNC LHX3 ICAM2 HAP1 CYP1A1 HLA-DQA2 CDC6 GFI1 PIK3CD SOCS3 RNF144A HSPH1 LILRB4 MMP13 DUSP1 MAPK7 PON2 SSTR1 CEBPE TNFRSF17 MCM3 RCAN1 MXI1 UBE2D3 FSHB MCAT CELSR3 PLRG1 ACOT7 TRPS1 REN HCFC1 SIN3A KMT5A CD83 CARTPT LTB NEUROG3 BRD4 CAT S100A9 S100B SKIL RBM38 PTGDR2 LAMB1 GADD45G ID4 ADA SREBF1 TUBA1B LIN28B RPL3 PCSK2 FHL1 BHLHE40 CDK4 SPAG6 PPARD DKK3 RORA CABIN1 TCF7L2 IL1B APOB PHGDH BRIP1 CPD SLC22A4 HK3 C1QTNF5 RPS3A DRD1 RAD51B EPSTI1 SFN TNFSF4 ADORA1 TFE3 COL11A1 PEG3 PTGES AR ANG GJA5 CTNNB1 NUCLEOLIN CD69 TCF12 UGT2B7 TRAF1 NF1 SOD2 ACKR3 UPF3B CCNA2 PVR NRAS SIVA1 FXN P2RX4 ZFHX3 CRHBP ADORA3 CRYGB IL32 CD44 COL18A1 MYB TYR IL4 ALAS1 IGF1 NPPB PADI1 SFRP1 TP53INP1 LMO7 FMO4 ITGA2B DAPK2 POSTN ULK1 IFNAR1 GPR39 GLRA1 POR RELB ROS1 PHOX2A PROX1 CD46 CXCR2 COMP EREG RBP3 KISS1 MYBL2 CPT1A TRIM21 ITGB8 GDNF CLDN3 HES1 RNASEL RAG2 FCGR2B ARG2 LSP1 SPRY2 MUC5B FUT7 MTA1 OGG1 SP100 SIX6 SMAD6 AVP TCF3 LOXL2 GATA6 ANAPC4 KPNB1 KLF2 DACT1 SIAH1 AGO1 CASR PRKAB1 CXCL14 DNAJB4 CHRNA3 C4B ETF1 GALT GNRH2 CD40 PSCA CHAC1 SKP2 GDA PER3 CSF3R STARD7 SLCO4C1 MPZ PTAFR CLEC4G UCN RAG1 PTPN13 B4GALT1 FCER2 NFKBIA CTBP2 BAG3 FABP4 FDXR IL5RA ADIPOR1 HYAL1 MYOCD PTEN DBF4 THY1 TICAM1 CRABP1 IL24 CYP2D6 LYL1 LITAF HDC COL1A2 CDKN3 RHOA GCM1 TWIST2 CBX5 PPP1R3C UGT1A6 TAF4 DUSP6 CNR1 RET DCT SNRPN SLC9A1 TP53BP2 TPO CXCL1 PER2 AKR1B1 EAPP L1CAM BMP4 FAP ERCC2 TLR6 RSF1 PPP1R13B BDKRB2 SCG3 PRKCA ANGPT1 GDF3 CCND1 LTF SOX7 SPART TNFSF10 DNMT3A HOXA7 TOE1 ALK NOTCH3 PDIA2 ATXN7 MYH9 PAEP LIN28A HCN2 CCR2 KRT13 MX1 ADARB2 EIF2AK2 GP6 FTO CDC20 ABL2 CSNK2B ITGB1 STAT2 ACE2 SLC7A5 CXCL12 ETV6 IRF2BP2 MYD88 SND1 CSNK1A1 PPP2R2B MAT2A TAF1B WEE1 CD59 PCSK1 SYMPK FOXF1 SDC1 MCM8 HMOX1 VDR KDM2A HSD17B6 MMP20 KDR WDR5 GPA33 WNT5A FCGR1A EAF1 UGT2B4 CST5 MYH6 SP7 EPOR DSC2 RNF2 UTRN BCL11A OXTR HMMR FOXP1 PTH E2F2 LMO3 BTK CCR1 GUCY1B1 SCNN1B WDFY4 AXIN2 SHOX2 CRY2 TNFRSF12A TLCD3A TAL1 NTS WAS ACBD3 MAP1LC3B DGKG SAA1 RBL1 AURKB CCR7 ETV1 RGS4 BDKRB1 PAX8 CD2 SSTR2 ZNF274 S100A11 MBD1 WTAP ELK1 SERPINB9 LCAT RCC1 TAF12 APOA2 H2AC8 CREBBP CXCR4 PLAU SLC25A20 DISC1 MKNK2 APP HMGCS1 SOCS2 SNAPC1 SP3 SERPINE1 SELE CEL NR5A2 MCPH1 ACHE EPHA2 ILF3 RAD21 GLCE PODXL TIMP1 SURF2 BIRC5 GP9 CCNE2 TGIF1 HSD11B2 ACACB LMO2 TSHR PLAGL1 GNMT RPTOR USP21 CTSV KLF11 BAK1 CCN5 ASPN IL33R GNAS ATF1 DBP EXT1 BIRC3 RPS6KA3 TINF2 KL TRAF2 SLC29A1 BMAL1 BLMH SNAI1 GFAP TBX3 TNPO1 MTA3 PTPRC PTBP1 CYP3A5 CD70 FABP6 PRG2 CGA PDCD2 MZF1 ADH1A PDLIM7 KLF8 LILRB1 GSK3A APCS LCN2 TSC1 FOXO3 JCHAIN ABCA1 EXO1 TFAP2A POU1F1 PLIN2 SPI1 ERCC1 ITGB7 SERPINC1 TSC2 RXFP2 MAVS STK11 MMP7 MEF2D SOX14 HBA1 TXN NEUROD1 HOXB13 PCK1 CCN1 GFI1B BCL2L11 CCL4 HLA-DRB5 AMH ACOX1 FOXM1 MEFV RHOC CFI LYZ CD36 EDN1 DUSP4 SHMT1 PDE5A PCYT1A HDAC3 CDH11 APEX1 KLK4 CXCR5 DUX4 ERAP2 IRAK2 TGFBR2
